Paper: PMC4991674
Gene lists read by software from the paper's tables and supplementary files (Rummagene). Names were converted to human gene symbols, whatever the organism studied; row order is not kept.

Column: mmr-14-03-2025.nxml--Gene_symbol
Caption: sensitive genes with the most marked expression differences are shown in Tables III and **IV**  Most upregulated molecules of nilotinib treated cells in ingenuity pathway analysisRPS23ZFP184EDNRBDKK4GABRB1RPL17KLHL41NANOGRPL39
Genes (8): RPL39 GABRB1 RPS23 NANOG KLHL41 RPL17 DKK4 EDNRB
